Source: Rummagene, which extracts columns of genes from supplementary tables. Genes are given as human symbols even where the study used another organism, and not in the table's order.

Genes (24): COL3A1, IDH3B, DYRK1A, PRDX1, BMP7, POFUT1, GRSF1, PIK3R3, CHEK2, CYP4B1, SLC40A1, PCK1, AKR1A1, ETV6, CCNE2, MAP3K2, UROD, ERG, MSTN, ERCC3, EIF2B3, ACAA2, SNRPB, MKNK1
Column: 41598_2017_17775_MOESM2_ESM.xlsx-WikiPathways-Genes
Caption: functional enrichment for the 172 genes using the Enrichr web tool (See Supplementary Table **S2**)  Supplementary Table S2

Paper: PMC5732286
